Source: Rummagene, which extracts columns of genes from supplementary tables. Genes are given as human symbols even where the study used another organism, and not in the table's order.

Genes (20): TNRC6B, YWHAQ, UBE2Z, CLTC, CDK6, EGR1, TNRC6A, CSNK1A1, CDKN1A, SRRM2, EEF1D, SMARCC1, POLR2A, MGA, HUWE1, VIM, ITGA5, HR, SMAD2, PTEN
Column: cells-13-00867.nxml-Table_2-Gene

Paper: PMC11119970
